Paper: PMC6143958
Gene lists read by software from the paper's tables and supplementary files (Rummagene). Names were converted to human gene symbols, whatever the organism studied; row order is not kept.

Column: f1000research-7-17022.nxml--Unnamed_0
Caption: within the PRAD TCGA cohort ( Figure 4 & Figure 5, Table 6 & **Table 7**)  Summarised results of the correlation analysis of androgen-regulated isoforms expression with tumour stage in the TCGA PRAD cohort (related to Figure 4 and Supplementary Figure 5)GeneLIG4TACC2TPD52NUP93RLN1AP2S1RLN2PIK3R1MAPRE2NDUFAF4DCXRPEX10SNAPC2ATP6V0D1ARRDC1DENND1AKLHL36RAB3IL1ACER3OSBPL1ATRIM16VSIG10LSEPT5HMGCRRDH13GPRIN2CLK3RNH1ZFAND6CDIP1YIF1BLIMK2TSC22D3ALDH1A3TRABDLIMCH1GMFBMLST8TLE3UBA1TNRC6BFDFT1GREB1NCAPD3SLC36A4KLC2RAP1GAPTMEM79NR4A1ZNF32C1QTNF3UBE2D3KRT8ELOVL1RCAN1SORBS3MAT2ACNNM2TMEM125CBWD2NDUFV3ZNF678ZNF121SPATC1LMOCOSRBM45MIPEPBBS4FAM195ALINC01133SS18RHOCZNF226
Genes (72): ACER3, ALDH1A3, AP2S1, ARRDC1, ATP6V0D1, BBS4, C1QTNF3, CDIP1, CLK3, CNNM2, DCXR, DENND1A, ELOVL1, FDFT1, GMFB, GPRIN2, GREB1, HMGCR, KLC2, KLHL36, KRT8, LIG4, LIMCH1, LIMK2, MAPRE2, MAT2A, MCRIP2, MIPEP, MLST8, MOCOS, NCAPD3, NDUFAF4, NDUFV3, NR4A1, NUP93, OSBPL1A, PEX10, PIK3R1, RAB3IL1, RAP1GAP, RBM45, RCAN1, RDH13, RHOC, RLN1, RLN2, RNH1, SEPTIN5, SLC36A4, SNAPC2, SORBS3, SPATC1L, SS18, TACC2, TLE3, TMEM125, TMEM79, TNRC6B, TPD52, TRABD, TRIM16, TSC22D3, UBA1, UBE2D3, VSIG10L, YIF1B, ZFAND6, ZNF121, ZNF226, ZNF32, ZNF678, ZNG1B

Column: f1000research-7-17022.nxml--LNCaP_RNA-Seq_-_androgens_for_24_hours
Genes (18): C1QTNF3, CDIP1, DENND1A, GMFB, LIMK2, MAT2A, MLST8, MOCOS, OSBPL1A, RAB3IL1, RDH13, RLN2, TRIM16, TSC22D3, UBE2D3, ZFAND6, ZNF678, ZNG1B

Column: f1000research-7-17022.nxml--Reciprocal_RNA-Seq_also_change_in_7
Genes (43): ALDH1A3, AP2S1, ARRDC1, ATP6V0D1, BBS4, CLK3, CNNM2, DCXR, ELOVL1, FDFT1, GREB1, HMGCR, KLC2, KLHL36, KRT8, LIG4, LIMCH1, MCRIP2, MIPEP, NCAPD3, NDUFV3, NR4A1, PAK1IP1, PEX10, RAP1GAP, RBM45, RCAN1, RHOC, RLN1, RNH1, SLC36A4, SNAPC2, SPATC1L, SS18, TACC2, TMEM125, TMEM79, TPD52, TRABD, UBA1, VSIG10L, YIF1B, ZNF226

Column: f1000research-7-17022.nxml--Unnamed_2
Genes (10): ACER3, GPRIN2, MAPRE2, NDUFAF4, NUP93, PIK3R1, SORBS3, TLE3, TNRC6B, ZNF121

Column: f1000research-7-17022.nxml--Unnamed_3
Genes (58): ACER3, ARRDC1, ATP6V0D1, BBS4, C1QTNF3, CDIP1, CLK3, CNNM2, DENND1A, GMFB, GPRIN2, ICAM3, KLC2, KLHL36, LIG4, LIMCH1, LIMK2, MAPRE2, MAT2A, MCRIP2, MIPEP, MLST8, MOCOS, NDUFAF4, NDUFV3, NR4A1, NUP93, OSBPL1A, PIK3R1, RAB3IL1, RBM45, RCAN1, RDH13, RHOC, RLN1, RLN2, RNH1, SEPTIN5, SLC36A4, SNAPC2, SORBS3, SPATC1L, SS18, TACC2, TLE3, TNRC6B, TRABD, TRIM16, TSC22D3, UBA1, UBE2D3, VSIG10L, YIF1B, ZFAND6, ZNF121, ZNF226, ZNF678, ZNG1B

Column: f1000research-7-17022.nxml--Unnamed_4
Genes (14): ALDH1A3, AP2S1, DCXR, ELOVL1, FDFT1, GREB1, HMGCR, KRT8, NCAPD3, PEX10, RAP1GAP, TMEM125, TMEM79, TPD52
